Paper: PMC10931009
Gene lists read by software from the paper's tables and supplementary files (Rummagene). Names were converted to human gene symbols, whatever the organism studied; row order is not kept.

Column: cancers-16-00963.nxml-Table_1-Gene_s
Genes (6): CREBBP EP300 FGFR1 MYC PLCG2 PTEN
